Paper: PMC6276591 (part 1 of 2)
Source: Rummagene, which extracts columns of genes from supplementary tables. Genes are given as human symbols even where the study used another organism, and not in the table's order.

Column: peerj-06-5997-s004.xlsx-Primer-Gene_name
Caption: results, six differentially expressed mRNAs and five differentially expressed lncRNAs were selected for RT-qPCR (**Table S4**)  Table S4. Primer sequence for the selected genes  Click here for additional data file
Genes (14): CD14, IL12B, ZHX2, CSF3R, TNFSF10, IL12A, SLC4A1AP, CXCL14, CEBPD, IFI44L, CCL19, JMJD1C, IL1R2, CCR7

Column: peerj-06-5997-s003.xlsx-DGEs_mRNA-Official_Symbol
Caption: A total of 247 lncRNAs consisted of 123 novel lncRNAs and 124 annotated lncRNAs (**Table S3**)  Table S3. Differential expression genes in three comparison groups  Click here for additional data file
Genes (1429): C1QC, TMEM184B, SLC15A2, ZNF382, RBIS, TAB1, ST3GAL4, SS18, SAC3D1, NELL2, PSMG4, FNBP1L, RNF185, SH3BP5, UBE2G2, CAVIN3, MLEC, SLC1A5, C1orf162, HS6ST1, CHST14, FMO1, REX1BD, ANK2, MEX3D, MSR1, BBLN, EIF4E3, HAVCR2, CCDC81, BLOC1S4, MARVELD1, DBNL, CD84, LGR4, SOD1, RBBP6, PARP6, PHF6, KRT18, PARP10, ERP29, MAPKAPK3, ZNF692, DMPK, TMEM268, MGLL, ALOX5AP, SELE, COX18, MX2, SKA1, TMEM98, FOSL1, NUFIP2, PRDX5, CLEC4F, MYSM1, DOCK9, MDH2, S1PR3, RBPMS, PIGM, SDC4, USP25, FILIP1L, UBXN6, THRB, POU2AF3, POP5, SLC7A8, PGM5, DACT3, ZNF827, LRG1, MRPS34, TRIP6, ATP6AP2, ADAM33, STAT1, JAK3, BCL11A, KMT2D, C1QTNF6, CREG1, NDUFV1, TYROBP, RARRES2, TCF7, KRT8, SH2D1A, H2AX, TOR4A, CTSH, GSTO1, AP1S1, NFAT5, TRAPPC5, SMARCD1, UQCRQ, STN1, TGM1, DMD, KLHL6, GALE, CSF2RB, IFIT3, MTERF2, IKZF3, SLC67A2, ERG, TRPM7, MARCHF3, SYTL3, FCHSD2, CASP12, B2M, DBF4, SEC24C, SCARF1, GPD1L, GLCCI1, LMO3, DSPP, TOB1, SNF8, PI15, PARP15, OR10J5, KIF22, NCF2, AAGAB, LRRC4C, DEK, GABRG1, NPAT, PSMC3, SRSF4, UBA5, VTA1, SH3RF1, ACVRL1, RETSAT, TMEM131, TCF7L2, DZIP3, BCL2L1, CCDC112, MAP10, ASB1, WSCD1, H2AZ1, SAMM50, RNF111, CHI3L1, GHITM, CHIT1, TSTD1, RFXAP, ARHGAP45, ESRRA, PRPF38B, TRIM13, LRIF1, ZCCHC24, MAN1B1, EDEM2, TMEM219, HNRNPA2B1, ASL, GNL1, FKBP11, NCLN, ABTB1, TTK, CHMP2A, TBC1D10B, MRPL18, TXNRD3, TCF7L1, VASH2, F11R, ECHS1, MYO1C, HOOK1, CTTNBP2, REL, PEX11B, KIAA0408, AFF3, CLK2, TSPAN12, NEK6, IFIT5, BTG4, SUOX, WAC, COL4A2, ZHX1, PSMB8, SGPP2, HIVEP2, TLR3, MED12, FRMD8, ID4, NFIB, MLX, LHFPL6, ADCY3, ERCC6, IGSF8, SLC25A3, UBE2I, NEBL, NDUFA13, WBP2NL, GMPR, OBI1, CCDC51, CNOT3, SLC39A14, TRAPPC2L, KCNK5, COMMD1, HOPX, CIART, PTGER3, PML, LEF1, TTYH2, SLC66A3, ST8SIA4, SNAPC1, LRRC8B, AHCY, RGSL1, C2CD3, THOP1, RDX, PDGFRB, LAMC3, MKNK2, ADCYAP1R1, CORO1A, ALDH1B1, PARM1, EEA1, RBP1, NCOA6, NFE2, NR3C2, SDHA, GPR65, MZB1, RPF2, CCR2, ANXA11, CDO1, SMPDL3B, PBX3, CDC14A, CHRD, NKAIN1, ANXA2, FN3K, MRPL42, CAMK2D, CD9, UBE2J2, TPST1, IL2RA, TBC1D5, ZMYND8, ICOS, HEMGN, HIVEP1, GSTK1, DKK3, MTCH2, SYNPO2, SEPTIN3, GP2, CEP162, SKA2, GFPT2, TRMT6, SUMF1, PYGB, HMGCL, SPAST, ZC3H14, CCL21, FRMPD4, GFER, PABPC4, TADA2A, TPM1, LRRN1, KAT6B, ATP1A2, RELT, ALG12, LUZP2, SCIN, AP2M1, BOD1L1, DDX60, DNAJC24, ITIH3, PLEKHG5, IL1R1, TERF2, TIPIN, RAB7A, RILPL1, SLAIN2, NIBAN2, SDF2L1, ADRB1, ANKRD12, ADPRS, CCDC50, ETFA, RPL36, CROT, NECAP2, ARPC5L, F13A1, CD63, ADORA2A, TAC3, MSLN, PPP1R3D, SENP6, RBM48, ACY1, FKBP4, AGTRAP, ZCCHC7, MICAL1, WASF3, GALK1, TALDO1, MORC3, ACSS1, COL6A2, UPK1B, CD274, FAM180A, FJX1, FCMR, KANK3, ZCCHC3, CNOT2, ELL3, DDT, BCHE, SCAMP5, PYGO1, SETX, WASF2, EAF2, ADGRE1, LCN2, TSPAN17, ATP5MJ, ANGEL2, DROSHA, COL1A2, PLEKHA8, SRGN, PYM1, PIK3IP1, PEG3, LEMD2, PNPLA6, ALKBH5, STOML2, BMP1, UPF3B, HHEX, GUCD1, LMNA, ZNF572, KHK, SLC38A5, BHLHE41, CLEC14A, PIK3R1, SNX10, SAMD3, COL5A2, SMPD2, HFM1, PLGRKT, C19orf53, SLC36A4, ADPRH, JCHAIN, OR51T1, NOP14, MTERF3, NPPC, PKHD1L1, TMEM125, PRELP, CCNF, TLNRD1, GRPR, ACADL, STRAP, SMIM19, DIMT1, LUC7L3, ZNF467, CDC34, PPM1A, PMVK, ALOX5, FN1, HDAC9, PLA2G2D, CCT7, CCNT2, MMP16, SNRPB, PSIP1, FOXN3, PHF21A, SNRPE, ATG2B, SURF4, CEP295, C12orf57, HLA-DMA, PSMB6, PCBP2, TNFSF10, ZNF770, TASL, PRKCQ, THAP1, PRADC1, SNRNP70, ZNF605, MT-ND5, TELO2, SLC12A9, SCML1, FAM135A, STEAP4, ABTB2, CCR1, EXOSC9, ERAP1, PPRC1, CAPG, PFKL, ZC3H6, RAD50, FHL2, ZNF804A, GCLM, HSD11B1, OFD1, PCCB, CEP126, FAM167B, CASP1, CSRP2, NIT2, JMJD1C, CPLANE1, MRC2, TRA2A, ANAPC10, RPS26, MT-CO2, KATNAL1, NCK2, BORCS6, CYB561A3, CHKA, TINAGL1, CDCA4, MORF4L1, IFIT2, TTYH3, HTRA1, USP37, TTLL5, B4GALT5, EFR3A, ARID2, SLC25A23, LEO1, ROBO4, UQCR10, OTULINL, PRPF40A, STPG4, ATXN2, LOXL4, ETFB, RPS19BP1, WDR74, IGFBP4, ZFYVE27, HSF2BP, ATG4A, UBD, CHLSN, SERPINB5, ARL15, USP16, ACKR2, STX4, COL5A1, COX6C, TMEM200B, GMFG, RNF39, SREBF2, MATK, TMEM86A, QSER1, RIGI, RBM41, ARPC4, ATXN7L2, PLAT, NME2, MEF2C, PSMC6, FIS1, CHD2, RLF, ANKIB1, MSANTD4, ATP5F1D, ADAMTS5, UACA, LMNB2, RAB3D, MT-ND1, SGIP1, AEN, DRC2, CPN1, APC, GET4, CRTC2, FLOT1, SLC45A3, S1PR4, CACNB4, CCDC15, PRKCH, TSPO, ATP6V0C, CSRNP3, ZHX2, RPL35A, ZBP1, ADAR, NDUFB2, EMILIN1, UBE2V2, SRC, COL7A1, C1QTNF2, FMNL3, COMMD9, AARS2, COX5A, PCDH7, CPEB3, NDUFS6, MED13, PAGR1, ANXA1, LMNB1, KDM6A, HIF1A, INO80D, ATOX1, MGMT, ESCO1, FBLN5, LRRC32, PCGF3, DIPK1B, ANKRD9, MSRB2, OAZ2, HEXA, FABP6, ARMH3, RNF144B, ARGLU1, TRAF2, ALCAM, ELOF1, FGF11, IFI44L, CD93, POLD1, RUNX1, MAP2, CTU1, DOHH, DNAJB5, SLC45A4, RPP21, RNF7, CSF3R, PARVG, CACNA2D1, VDAC2, LENG8, EIF2A, FURIN, SLC25A20, MAP1LC3B, HK1, TMEM109, TMEM160, ABHD12, CXCL13, CD19, FAM193A, CORO1B, GATAD2B, B3GALT5, BATF2, DEDD2, UBE2V1, FCSK, CLEC2B, MRPL28, ACIN1, VPS13A, PIWIL4, TRDMT1, RPL13, CAD, ARID5A, PTGIS, PSPH, GNB2, POU2F1, ZMYM5, CST7, CDK12, CCDC88A, PARVA, CD69, FAM110A, AOC3, KLHL26, RPL3, ENO1, OXCT1, WHR1, S100A9, PEX5, GALNT2, SYNE3, ADPGK, UCP2, FILIP1, WDR76, GCC2, TEX10, ITGB4, CDC5L, MIIP, PARP11, ZNF674, VCP, DUSP10, APLP2, MBNL2, GRAP2, RABGEF1, ATP5F1B, NTN4, STX17, CDK1, SMC4, CAPRIN2, MGAT2, GFOD2, PGCKA1, CHRM4, MTFP1, OR6C76, H2BC9, CD1A, ALAS2, DNAH8, ARF5, SLCO2B1, TBC1D7, ZFP62, RCC1L, ALDH16A1, PLEKHG6, ZNF280D, IL1R2, CNTLN, CRB2, CD300C, ATXN7L3B, RBMX2, RBPMS2, ADCY1, LNPK, FABP5, SUMO3, MAGEF1, CEP290, SMIM7, PRPS2, RAPGEF4, PAX5, CATSPERG, CR1, RSAD2, RUFY2, AKAP3, MMP9, PSMD4, PCOLCE, TRAPPC9, TNFRSF1B, MCM2, UBA3, PSAP, TRPM2, MGAT4B, PRR5L, BUD23, SUN2, GANAB, TRIL, NKX2-3, PARP8, RRN3, RBAK, SDHAF1, RASA2, TOMM7, ANXA5, IGSF5, SLC39A1, PHF21B, LUM, PLOD1, CDIPT, SF1, FTL, SFSWAP, PNP, KCNJ15, SGO2, FRMPD1, NXF1, HGF, C1orf21, TMEM154, LETM1, HYAL2, PPIG, C19orf44, PAEP, KIAA2013, TNF, KEL, DELE1, CCN1, RHBDD3, SKIC8, MSH3, RNF19A, PHC3, TST, C6orf47, ARPC1A, RND1, CD209, TFEC, RPS6KA5, PCMT1, PLOD3, MX1, MAPK8, CCT3, CKAP4, DRAM2, NPTX1, STK40, NFKB2, SEC61G, LRP8, TRIM26, CHST2, PLAG1, PCDHGB5, PLAU, CDC25C, PRR13, MALT1, CDKL1, PHTF2, SEMA3B, NAGK, TAF2, CREB3, NDUFB5, KCNJ2, H2BC15, HK3, KYNU, KIAA0513, UBL5, TMEM126B, ZPR1, PFAS, METRNL, SEC24B, NCKAP5, MPDU1, PARP14, LRRC59, PREPL, AFAP1L1, TMEM208, PEBP1, PDS5A, GBP4, HPS6, DHX58, SPATA7, INSIG1, ADRB3, RAPH1, CALCRL, PARP9, RSL1D1, IKZF2, USP33, H2AC18, CELF1, SFRP2, LRPAP1, RAB24, NFATC2, POLG, NSRP1, DYNLL2, TRIM47, CD44, FAP, MBOAT7, SPHK1, C1QTNF5, ACTC1, S1PR1, BLVRA, PTPA, ASPA, COTL1, REM1, PEX6, ANTKMT, ZNF205, TMEM176A, EML3, CARHSP1, H2BC5, RANBP9, MYC, IER2, COL6A5, ZC3HAV1, THAP5, SRPK1, GPRC5C, GBP5, AHI1, RCAN2, SGSM1, MT-CYB, MECOM, REPS1, TFPI2, LTB4R2, SLC7A2, FZD5, NRXN2, LRRK2, ENO3, LFNG, PITPNB, ADAP2, HOGA1, MARCO, PABPN1, MLLT3, MRPL14, CLDN1, MFAP3, PDZRN4, JPH4, DIAPH2, TCAIM, SMC6, BRAF, ADCY4, ACKR1, BRD10, RNASE6, HSPE1, ATP6V1H, PADI4, EIF3I, TUT4, CCL19, ST14, DENND10, SNRPA, PRDX4, IGFBP6, TCERG1, PDGFC, C1R, MYCT1, RPS23, ADAMTS14, MPHOSPH8, SMARCAD1, ISG15, SIRPB1, MS4A7, POLR3G, PCDHGA12, SIGLEC5, TBX2, EIF1, FIGN, MRPS26, RGL2, GPD2, NAT9, SCAF11, CREBZF, GTF2H5, CCL23, PLEKHA1, CCDC186, S100PBP, FSCN1, NIPBL, COMMD4, KMO, FKBP2, CDKN2C, ICE2, SCAF4, MSANTD2, DNASE1L1, ING2, MCRIP2, STUB1, PTGS1, PCF11, SPCS3, MICOS13, ARPC5, AKAP9, LAMTOR2, UBE2L6, UTP18, MATN4, C2orf76, IMP3, MT-ND2, VSNL1, FBP1, RPF1, KLHL14, DHX38, IBA57, FDXR, ITGA5, ZNF608, VPS51, LTF, ADA, LYPD1, C3, COL3A1, SRPRB, H4C13, ESPL1, ELK4, OAZ1, KLRK1, ZNF691, IRF9, SSB, CD207, INTS11, PITHD1, GOLGA4, GRM7, L2HGDH, SELENOO, RASD1, AQP3, OAS2, ADGRG1, RNASE4, GALNTL5, SWT1, ATXN7L1, PECR, TLR10, PCDH15, NAGLU, VNN2, CCNB1, MSL2, BTNL9, RSRP1, HNRNPA0, CSF1, NPR1, KCNA3, ZCCHC2, ABLIM1, SESN3, SRM, ALDH4A1, IQCE, KLHDC2, PROCR, MT-ATP6, AARS1, RARA, TARBP2, MANSC4, MAP1B, EGLN3, TXNRD1, MANEA, ZNF385D, AIF1, RENBP, ITM2C, CLIC5, NTPCR, PRSS23, FAM219B, GATD1, DCLRE1C, WWP1, CFL2, UQCRC1, PRRC2C, SLC25A29, PSMB4, HNRNPM, SLC25A6, MEDAG, ABCF2, LAMTOR4, NOSTRIN, STAU2, CACNA1G, RAB20, NME1, ALDH9A1, FN3KRP, MSC, DYNLRB1, SAT2, GIMAP1, CR2, PLAC9, CCL2, NANS, GZMM, TCIRG1, SLC39A8, CELA1, ESF1, CRELD2, RPIA, SELENOS, UPP1, SLN, CYP4V2, MYEF2, BZW2, PCDHGC5, SERPINB1, OR6N2, NR4A2, KMT2E, TCF4, NME3, KIAA1671, CARF, CDH17, GNLY, TET2, HSPD1, MRPS15, FLOT2, FAM76B, CYSLTR1, TSPAN4, SPO11, ZMAT1, HAUS7, SOD2, ALDH6A1, MBD3, TKT, USP18, RNASEH2B, MYO7A, MCL1, ST6GALNAC4, FAM185A, HSPH1, MT-ND3, TMED10, EEF1G, MMP8, BLNK, PRUNE2, P2RY13, PTK7, COL5A3, ADAMTS4, PSMD2, PLA2G12A, RBM25, URI1, HSH2D, SEC61A1, IL31RA, ASB13, RFX7, MTERF1, VWA1, TIE1, S100A8, RSF1, DPY30, GMPPB, TSPAN33, SAMD9, DLG5, LSM5, CFD, CCDC14, IFIT1, FAM174C, P2RY14, GUF1, CDC42EP4, RPL36A, CHD7, SENP1, DNTTIP2, ADI1, PCK2, RERG, TBC1D32, ATP5MC3, H1-5, MS4A1, TOR3A, PTMA, SLC16A3, MANF, BAZ2B, PNN, ARAP3, FCHO2, SLC31A2, SPNS2, OSTF1, B3GNT5, BTBD2, ZNF318, PGD, ERICH1, PER1, EGR1, CFI, CBFA2T3, SERTAD4, C4BPA, FBXO39, VAMP8, BPNT2, RPL22L1, NPAS2, TM4SF1, ACADS, C1QB, SLC46A2, GALNT3, AMPH, CPEB4, TNFSF13, NPC2, STAB1, ABCG1, DGCR2, LITAF, RING1, SBNO2, SLC38A10, CXCL9, EMSY, COL4A6, SLAMF6, PPP1R14A, OLFML1, DCUN1D1, PTPN18, EIPR1, CRISPLD2, P2RY12, CCNL1, PCNA, LCK, SETBP1, MAPDA, RABGGTB, GPS2, ANXA8, PTP4A2, GSDMD, SLC25A4, ABCB8, ARFIP2, RHEX, ACTG2, WIPF1, C9orf85, SATB1, PTCH1, BAX, KIAA0753, HP, AKR7A2, APOBR, TPI1, SRD5A1, P2RY6, ALOX15, TMTC3, TAF15, FEN1, TBC1D2, IL11RA, SAP130, CCDC110, TPP1, KCTD12, FLT4, MAP3K3, VAT1, RPRD2, ZMYM4, SKP2, HSPA5, CRHBP, NWD2, GNA11, PGS1, MT-ND4, MMP14, FAM222B, ID2, SP2, SRSF9, ABHD17A, CEBPD, CDK5RAP3, ZNF830, UNC45A, CD14, KRT19, SCPEP1, PDIA6, SLC46A3, PLCB1, DNMBP, NPY2R, PDXK, MAD2L1, GBP1, NCAM1, VAT1L, SETDB2, BCLAF1, ADGRG3, SLC10A3, ZC3H12C, SLC25A25, ZNF624, H3C6, PHF14, C1QA, ATP5MC1, WIPF3, CFB, TBCD, BCAT1, CLIP4, ANKRD37, PTX3, ZBTB16, PAPOLG, ZNF704, RMP64, NOP10, SOX9, C4A, ZNF276, SLC43A2, GRB14, TRAF3, COA6, ZNF280C, CD5L, JTB, RBM26, C1GALT1C1, SLX9, ATXN7, MAPKAPK5, MLLT10, WNT9A, PCDHGB7, AFF4, TCEAL8, KTN1, ARPC1B, SCAPER, PFDN5, KAT2B, TRAF3IP2, RNF149, GPC3, LAT2, SDF4, NUBP2, SNED1, EPB41L3, SPARCL1, GAL3ST3, ZNF280B, ANXA6, NEXN, MVP, CNOT11, ATG16L2, ZNF354A, SQSTM1, CLEC3B, DHDH, ORC4, SH2D1B, SYNRG, ARHGAP21, B4GAT1, RPL29, EMILIN2, MAX, THOC3, ARL11, UNC119B, HK2, PSTPIP1, COL4A1, CRELD1, AVPI1, GNA12, PPM1F, DEFB1, CD59, NLRP3, NKTR, HES6, CXCR4, CDT1, GABARAPL2, S100A12, CCDC85B, USP8, JARID2, STAT4, ZNF800, CHORDC1, FAM13C, MAFF, CCDC82, RPL14, CHID1, TENT2, SCIMP, GPAT4, UNC13C, ATN1, C1QTNF1, LCOR, USF3, LSG1, MTCL2

Column: peerj-06-5997-s005.xlsx-10k-mRNA_Gene_Symbol
Caption: kb, and 1,781 lncRNAs represented 1,867 protein-coding genes within a range of 10 kb (**Table S5**)  Table S5. The protein-coding genes within 10k and 100k upstream and downstream of lncRNAs  Click here for additional data file
Genes (1280): KCNK5, STX10, MOSPD3, TMEM154, AZU1, CUX2, CIAO2B, LARP4B, NNAT, BLVRB, CCL19, CEP43, PRKAB2, PTPN13, CHTF18, QSOX1, CDC42SE2, MTCL1, ANKS1A, GNL3, ANTXR2, PHLDA1, NIPBL, CFAP20, TUBA1C, BTG3, ELMOD2, NUCB2, EPM2AIP1, SOS2, SDHAF1, FAM174C, GABRG1, OSM, UBA6, ZNF684, FUBP3, TUT4, PAIP2B, TP53I3, GJC1, NDUFAF4, TEX2, CBFA2T2, EPAS1, STYX, FAAH, MRPS2, SRI, SLC35E3, RIC8B, ST3GAL1, GNA12, PDIA4, SLC22A4, PRICKLE3, FBP1, CPEB4, PCYT1A, KHDRBS2, FAM217B, SLC12A8, ETV7, LRCH4, AGPS, TOR1A, CIMAP2, ZNF689, GPAT3, SLC1A5, AHI1, EEF2K, RMND1, RHBDF1, ABHD15, TMEM167A, CYCS, ANXA6, SMARCA2, SYVN1, TMEM109, LMOD3, RBM26, ITGB1, ATL2, DDIAS, ACTR3, FAR2, CTDSP2, ESRRA, ADAM12, SHROOM1, CCDC186, CNN3, ABCB1, TRIM8, MCAT, S1PR2, RNF222, SORT1, SNAI2, INTS6, NR4A3, IQCF3, SLC25A53, TMEM245, SLC1A1, SOX3, FCRL1, EXOG, SFI1, GPANK1, LGMN, MAP3K14, PCMT1, MAPKAPK5, RNF125, DBNL, THBS2, CYGB, ZNF404, PFKFB3, VPS26C, PARVG, MAP3K10, PHTF2, CIMIP2A, AMBRA1, STOML1, KLF3, ARID2, FAM151B, SPAG7, MLNR, NFKBIL1, PTCH1, C5AR2, HECA, MCM3, FAM13B, UBA5, CSK, CCDC83, KRT26, DCP2, SORBS3, MCMDC2, RREB1, DNAAF4, ACOT7, PHACTR1, BTBD10, SNX20, ZSCAN10, MPND, UEVLD, GH1, ZBTB44, HKDC1, GLA, RMP64, KIRREL1, MAG, ADO, NCBP1, EIF4G2, SRP9, KDR, BCL9, CNN2, RASGEF1B, HTR7, PPL, SRSF1, KCNAB3, NUCKS1, CHDH, MBOAT4, PARM1, NOP58, KCNA3, TPD52L3, MPP2, TNF, CA4, QTMAN, RGS18, PLK4, TIMP3, ZNF71, RIOK2, FANK1, LRP11, IHH, DMTF1, CDKN2B, RAI2, PPHLN1, NAA30, DUSP1, RECK, SOCS2, HTT, H2AZ1, RNF144A, GPR161, TTYH1, PIR, RCVRN, CUL4A, MANF, SCN8A, DZIP1, NAMPT, RNF7, SPIRE2, MYZAP, XPO4, USP38, NFE2L3, BCL6B, INSIG1, ARL6IP1, NT5C, SLC4A8, BBS12, SCN5A, KRT27, ERGIC2, EFCAB7, MRPS31, HOXA5, AATF, ROGDI, WAC, BCL2L2, NDUFAF6, C1QA, HSD17B12, PPARGC1B, LYPD1, GPR146, GATA1, CRIP3, NME7, STARD4, RPN1, CNDP1, HECTD1, CXCL16, ZNF7, FAM161A, HIGD1B, SLC12A1, RBM4B, IRF1, ADGRG5, ZMYND15, RAB14, ZNF45, ARPC4, CT55, ADRA2C, DSTYK, GDI1, AFTPH, ITIH4, CAPN1, U2SURP, PLD3, FNBP1L, TRIM44, EDRF1, EME2, LMAN1, ITGA2, RNF208, DNMT3A, FOXRED1, KLHL24, SPACA5, BLZF1, KDM6A, BCAR3, NLRC3, NPRL3, TUBD1, SLC25A13, SLC35B2, MMP25, FYB1, TLCD3A, MPHOSPH9, ZNF81, CCDC102A, PRDX5, RESF1, SLC9D1, CHST1, CNOT2, USP36, ASPDH, SNAPC1, ZWINT, PRPF38B, CNOT7, HNRNPAB, USP54, NMRAL1, ZDHHC2, FBXO17, SMPD3, RASL12, CIBAR1, MS4A1, H1-10, RNF8, ERLEC1, IL1R1, RMDN1, BCLAF1, TAF7, ZNF583, PRXL2A, SPRYD7, SLC17A5, GNG13, TEPSIN, ATP5F1D, PCNX1, SF3B6, B4GALNT2, INPP5B, ZCCHC9, MVK, LHFPL5, RWDD1, CD80, RPF1, SLC8B1, NCOR1, FAR1, FAM120A, LRRC8C, ADCK2, NECAB3, PLEKHA3, RPP40, PARVB, PCOLCE, DMXL1, SETDB2, RHOF, ANXA2R, ALKBH3, GPR132, TRIL, PIK3IP1, ZNF207, IGSF5, RSPH3, CYRIB, ZNF263, LOX, TCEAL1, CDH2, PPP1R17, RICTOR, PNPLA4, NR4A2, USP7, IFT27, MRPL9, NUDT14, POU2AF3, GNA11, SPRY2, BTG1, ETNPPL, AVPR2, SRFBP1, PTK2B, GSTZ1, SCRN1, ZNF318, HMGB2, ZNF232, FAM228A, JPH3, NSUN4, DHX34, GPR3, SMARCB1, SDCBP2, REEP3, LY6G5B, BICDL1, GAS7, KMO, DENND6A, IL17B, RPS9, OXT, BPNT1, NEIL3, DZIP1L, SHC1, COMT, LTB, ING2, CD33, NOP2, STOM, CKAP2, TSEN15, SLC47A1, DDAH1, ACTB, SLC39A7, MRPL49, ASH2L, TRIM68, BAIAP2, CHCHD2, PLAG1, MC1R, CLEC12A, COPS7B, ACSS3, LNPEP, JMJD6, SCN4A, RAD52, ZNF488, CSNK2B, ARL1, PSMA7, ZNF582, FBF1, SVIP, ARHGAP25, DENND2A, SPRY1, AP5M1, ACTR5, INTS10, EMILIN1, ACOX1, SEPTIN9, MRPL44, GRK4, CDK2, PAQR3, SOCS4, PGD, ASCL3, ESR1, INPP5J, SAP30L, ARMC7, SLC35G2, FAIM2, UBXN8, HERC3, AKIP1, UBN2, TRIM35, ARMC12, SFMBT1, KIF3C, ZNF503, CCDC9, ITGA4, WDR75, ASB1, LYPLAL1, GATA2, PDK3, CCNYL1, SENP7, SNX19, MCOLN3, WDR5, CPSF7, WTAP, RAB7A, OTULIN, MXD4, ANKRD9, BCORL1, PPM1J, GAPVD1, RNF6, CCL27, CDAN1, ELAVL1, RFXAP, ZNF280B, GSTM3, CTNNAL1, UVRAG, SPEF1, MGRN1, GTF2IRD1, GPATCH11, ALDH1L2, CNTROB, AURKB, DHX30, PXK, PLCG1, TBCC, CD3D, SLC22A5, SLC38A4, BACH1, FBXO24, GNAO1, PINX1, ZNF518A, ADD3, TBL2, SATB1, TENT5C, AVIL, HOMEZ, TRIM25, TNIP1, C4BPB, LMO4, IGFBP2, CCNJ, SMCR8, TXNRD3, CEP57L1, PLXNA4, HSPA9, SLC15A3, TGFBI, FREM2, DCHS1, KCNQ5, SLX4, DKK3, ANKRD34B, OLFML3, LSG1, TANK, MMAA, SAMHD1, ZNF146, SLC22A11, ZFTRAF1, CDCA4, PPCDC, NUDT9, NAT8, WDR76, G3BP1, CHST15, NDUFA1, LAMP1, NOPCHAP1, ZFP37, ZNF674, RAD51D, FBXL5, NPHP1, CCND3, GRIN3A, SAR1B, TSPAN7, ASB7, MARCHF10, CENPW, CDCP1, ZMYND12, CFAP36, TOMM20, CD40LG, AMDHD2, GLYR1, EEIG2, MRPL4, TBX2, FANCA, PRR15L, EPS8L3, MTFMT, BMPR1A, SMKR1, YEATS2, SYNM, UBE2D2, NIPSNAP1, PSME4, ADAP2, TFRC, NGLY1, ENDOD1, DNAJC18, MIEF1, SMIM15, FOXH1, CKAP4, CAPN12, MTTP, KCNN2, ADRA2A, TGFB3, NME6, AGFG2, ADD1, TRAF3IP2, ST14, GNA13, SEC22C, IER2, NDUFA5, AAK1, RNF19A, YAE1, PCGF3, DAB2, AFG3L2, ERMAP, IL12A, RFX1, PROCR, TMEM263, NOP14, MTERF2, GPR180, OR6C4, CD164, PARP14, CD36, BSND, NHEJ1, CYP1A2, NEK3, ARHGEF37, ADAM33, SRPK1, FYCO1, PAN3, KIF1B, SLAMF7, DEGS2, CCDC13, TNFRSF17, ZDHHC5, MXD1, DNALI1, NARS1, TPRKB, ENO3, IGHMBP2, ZNF608, TRAF2, GNPNAT1, PFN1, PHLPP1, CLK4, CEP85, CDKN2AIP, SLC6A7, SLC25A11, TOR1B, COPS5, CCDC47, HOXA4, LST1, ESS2, SNRPB, RAD1, IQCF6, RNF20, VMP1, PCYT1B, NOD1, ELOF1, SOX4, MAP3K2, KCNIP1, PEAK1, NEXN, CTNNB1, LSM14B, FZD4, ARID4A, COA7, MYL9, NPEPL1, ZNF438, PSRC1, CD3E, SEC23B, EOGT, ADAM22, TEFM, BCAS2, ARHGAP4, SRSF6, CYTH1, AGBL5, GPR75, COL11A2, RNF224, IL11RA, TRAPPC1, HARBI1, CRY1, PRUNE2, PTGER3, ZNF175, HIF1A, MR1, CACNA2D1, CYSLTR1, MTARC2, NCEH1, RBBP9, TECTB, TMED5, PFKFB2, MARVELD1, GMNN, CCN1, RCHY1, MTR, ERBIN, LTA, SLC6A4, DUSP6, DMKN, KMT2E, CYB5D2, ZFHX3, ALKBH6, FZD5, NANP, EPHX1, LCA5L, SH3GL1, PIANP, ANAPC7, RING1, DUSP7, ZNF606, PARP2, CCNI2, KLHDC4, HSPBAP1, DCAF1, PDHB, ARF6, MAN2A1, C19orf25, FBXO30, TFR2, UROS, EGR2, C1orf198, DCUN1D4, SVOPL, LRRC73, TPBG, ASF1B, SLC29A1, ZNF382, ADGRF4, DCLK3, DRAM1, HS3ST2, SETD1B, CHM, CLEC1B, BOP1, JADE2, F3, HELLS, ACOT4, RUFY4, TNK2, FOXO1, ANKS3, ZBP1, DCST2, GLI4, SLC46A3, EDEM2, GLT8D1, ABCD3, EPC1, DMPK, PLAGL1, AMOTL1, PPP2CB, RPL4, MAPK8, DNAJC15, CD109, ZNF383, TMEM259, IQUB, SLC16A7, TP53INP1, ZNF366, TSHR, FAM111B, PRCP, NIN, PDCL2, CFAP276, NOL9, C2orf42, KCNAB1, GASK1B, FCGR1A, EIF3I, MED31, KBTBD3, SLC6A13, SYP, DDR1, PSEN2, ACTR8, BARX2, ANOS1, LINS1, RPL8, TMEM9B, IL1R2, KIAA1549, SMIM19, SEPTIN8, ZBED6, TRIB3, CD47, SF3B2, GTF2B, IGFALS, PPM1F, GBP2, ZDHHC18, EP300, CCDC63, FOXK2, ELF1, TUT7, PTCD2, SEPTIN1, ZCCHC7, HSPA4L, EIPR1, CREBZF, ANKFY1, XPA, ZMYND11, BCL7B, PPP1R42, IRF2BPL, SLC22A7, ACP1, PRKRIP1, C1QC, HIRA, ZC3HC1, TRAK1, MED6, SMAD1, CHD4, PIERCE1, STING1, PLAC8, SLC25A1, RDH14, ZNF596, FSD2, SLC5A2, CHD3, ZNF12, TGFBRAP1, SNAPC5, P2RY12, TNS3, PIGL, CHML, MICU1, AGK, PPP3CB, UBB, TUBB3, ANKRD10, NUDT16L1, SUZ12, PEX11B, LY6G5C, CHST10, DGKE, LPXN, ARAP1, HNRNPK, SLC75A1, LRGUK, MCF2, ARVCF, ATP5F1B, CBX3, COX6A2, NUPR2, GALNTL5, CABLES1, DPY19L1, TNFRSF1B, HYPK, PCDHGA1, NAGK, NCOA7, TMEM216, CARS1, ITGB2, RPS19BP1, RWDD4, KATNAL1, ITM2A, SMTN, GRIN3B, POLR2M, PLEKHA2, USP9X, WASF2, PAMR1, C1QL1, TRIM9, PRCD, RAB33B, KDM6B, ESD, GABRB1, PRR14, IGF1, CYB561A3, STIP1, ADRA1D, BCDIN3D, HDLBP, DNAJA3, TLCD3B, PEG3, PRAP1, ATF4, CDADC1, SYNE4, PHETA1, TMF1, UPB1, HIPK1, CREB3L2, FUBP1, CEACAM19, MGME1, RNF185, ZFP28, CD3G, KHDRBS1, VEGFD, NCAPG, DNMBP, TXNRD2, ZNF629, ABI3, WWP1, SNCAIP, ERLIN1, CLYBL, CYSRT1, HNRNPU, PTK2, ABAT, ZFP3, ACAT2, PYGL, DHX9, SNRNP27, BNIP5, TRAP1, GAPT, TLE1, RAB3GAP2, SLC35B4, JPT1, DNASE1, WLS, IFT22, TIGD7, ANP32B, TMEM126A, SEPTIN12, PKD1, RUNDC1, CTSC, PRKCE, BET1, RSAD2, EGFL6, RGR, TMEM167B, CLCA2, PMEPA1, SLC35B3, ZNF334, CYBB, GNRHR, RSRP1, HSP90AB1, CSNK1A1, SRPRA, SLC51B, TP53RK, ADCK5, CD79B, OR6C76, PABPN1, CCNB2, GAS6, GPATCH2L, KIF18B, CD200, PYGO2, NUF2, COG6, CHRAC1, ADAMTS1, KCNJ2, GARIN5A, CXCR6, IDH1, TAOK1, LGALS1, CCDC160, XRCC4, SFN, CDH15, ERAL1, MPG, SP2, NUBP2, SLC38A10, PPP1R3E, CX3CR1, ZBTB33, IL23R, ZNF697, CTC1, C1orf35, TMEM268, PHEX, RNF145, NDUFA12, SERTAD3, MPPE1, TRMT112, CASP3, ZRANB2, EXOSC7, SEC14L5, GPER1, IL17D, TOP1, MYO1G, UBXN2A, HES1, SCML1, AASDHPPT, ATG16L2, DYNLRB1, CDKN2C, LMNA, SYF2, ADAT1, FKRP, ZNF696, LBX1, F9, PDE10A, RNF144B, VDR, BTF3, BOD1L1, STARD10, CD55, MON1B, CCNB1IP1, ZNF792, ZNF398, HSD17B8, CDC7, TMEM50A, LIG4, MSS51, TBC1D7, IL17RB, RNF2, PSMA5, NABP1, UPK3B, RBM15B, CCDC57, POLR1G, RNF167, FAM43A, PCBP1, SEPTIN7, KCNRG, CUL2, ITPRIP, AMBN, RARRES2, PRSS57, USP53, APOOL, KIF20B, MALT1, GNL2, NFYB, SSR3, WDR70, ATP8B1, MAEA, PRICKLE2, VASH1, ZNF143, ARMC5, WT1, RAB30, FH, CFI, LRRFIP2, IL33R, SNRK, SYNE3, KLF11, MYH3, ZZZ3, PSMA3, DYNC1I1, CDT1, NRROS, ABCC2, PLOD2, SLAMF8, MINPP1, SLC7A2, CCDC6, EMC10, KRT28, THAP12, STAR, PPP1R3D, RBM12B, DERL3, IL12RB1, RGS8, KRT10, FLRT2, CWH43, HHIPL2, SEC61G, TGM2, PDE6A, STOML3, SYT2, C1GALT1C1, DCAF10, ANKRD35, TUBB4B, LIPE, JADE3, BNIP3, CEP89, JOSD2, EIF2A, TRAK2, RAB35, SLC13A5, DLGAP4, SERPINE2, PVR, NXNL1, CACNB3, ZNF132, POLM, WNT2B, SLC25A24, ZDBF2, BLCAP, PUM2, SMAD9, ZBTB16, PLA2G1B, KHK, GBP6, ADRB2, DENND11, NPSR1, TAFA3, SLC29A3, ENOPH1, LCP2, PIGA, TXNIP, WDR45B, VEGFC, NUB1, SCAF4, FLYWCH2, CCL25, PURA, PGAM2, MAP2K6, MDM2, RPS26, CLP1, THOC3, TMEM138, SHROOM2, NUMA1, C5orf24, UBTF, GAL3ST3, TMEM131, FRMD6, RAPGEF3, APP, TUBGCP2, SERP1, PHOSPHO1, CDIP1, CLK3, CRB2, DERL1, HNRNPLL, TMEM247, OASL, TTC23, ATF7IP2, RNF4, MROH1, SSH3, HSPA13, SOX17, ZSWIM6, MARCHF5, SS18L2, C19orf18, HAVCR2, GRAMD1A, NAA16, SLC27A6, CATSPERQ, CIB1, TIRAP, EFHB, IL10, ARF3, HAGH, CIDEA, NWD2, ETF1, SPRY4, ZNF300, SHANK1, MACIR, TFDP1, CYB5B, IMPA2, UBE2J2, BTK
